Paper: PMC3560277
Gene lists read by software from the paper's tables and supplementary files (Rummagene). Names were converted to human gene symbols, whatever the organism studied; row order is not kept.

Column: 2045-3701-2-43-S8.xlsx-Sheet1-gene
Caption: or down-regulated two-fold or greater between control SFs and RASFs are presented in Table **8**  Additional file 8Top fifty up- and down- regulated novel isoforms expressed in rheumatoid arthritis synovial RNA  Click here for file
Genes (71): ABHD2, DDX42, FMNL3, HLA-DRB1, RUNX1, TNXB, MCAM, AVPI1, PDE4DIP, NF1, PIMREG, RSAD2, DDX21, VCAN, SPTBN1, SYNPO2, EFHD1, RGS5, ALDH1L2, MAN2A1, RPS6KA2, NDUFA1, AHNAK, CTTN, ADAM9, CMPK2, CDK18, TINAGL1, MX2, MT2A, ROR2, SSBP4, CPEB1, C14orf132, CHD2, NID1, MMP1, FBN1, GPAT2, ITSN1, SNX19, TPM2, CENPU, DPYSL2, EGFR, MX1, KRT7, SNED1, IGFBP2, RPL9, GALNT2, ACTA2, DDX6, IL13RA1, CHMP1A, IRAG1, TCF20, TMX3, ITPRIP, LRP1, CNN1, COL12A1, TGFBR2, PDGFRA, FSTL1, ITPR3, SLC2A5, SEMA3F, CPB1, GIPC1, GRB10

Column: 2045-3701-2-43-S5.xlsx-Sheet1-Gene
Caption: isoforms expressed only in control SFs or only in RASFs are presented in Table **5**  Additional file 5Top fifty up- and down- regulated isoforms expressed only in normal synovial RNA or only in rheumatoid arthritis synovial RNA  Click here for file
Genes (70): SRRM2, PRG4, SUN1, HMGA1, TCTN1, HNRNPC, KYNU, SCARA5, SPRYD3, RPS24, CARS1, PLA2G2A, ANAPC15, TYMS, MPST, MMP3, SLPI, RPL17, APLP2, BLCAP, MAPRE2, PSAP, IL13RA2, TEAD2, SPON1, CD70, NRDC, ASMTL, GLT8D1, MYLK, PPP1R14A, SMOC2, CD59, DENND2A, ACTG2, EVI2A, SERPINB2, DBI, FBN2, PPP1R14C, CADM1, TNS2, DHX38, HAS1, RGS3, NUMA1, NUDT1, AARSD1, CITED2, SNW1, PAFAH1B2, DAG1, FAM20A, ASPH, TNFSF12, BMP1, ARAF, MMP1, DPT, LRRC59, OAS1, LRRC41, GNL3, LTBP1, STARD5, STMN2, SPCS1, CHPT1, EFHD1, CHI3L2

Column: 2045-3701-2-43.nxml--Gene
Caption: or down-regulated two-fold or greater between control SFs and RASFs are presented in Table **8**  Top ten up- and down- regulated novel isoforms expressed in rheumatoid arthritis synovial RNAENSG00000166147ENSG00000168477ENSG00000038427ENSG00000123384ENSG00000092964ENSG00000164125ENSG00000069702ENSG00000136010ENSG00000165898ENSG00000119681ENSG00000142910ENSG00000198467ENSG00000125148ENSG00000163430ENSG00000148841ENSG00000115306ENSG00000198502ENSG00000001617ENSG00000130176
Genes (16): TNXB, ALDH1L2, CNN1, MT2A, DPYSL2, HLA-DRB1, TPM2, LRP1, FBN1, TINAGL1, SEMA3F, SNED1, FSTL1, ITPRIP, SPTBN1, VCAN

Column: 2045-3701-2-43.nxml--Ensembl_gene_ID
Genes (19): HLA-DRB5, DPYSL2, SPTBN1, ITPRIP, MT2A, TNXB, SEMA3F, ALDH1L2, FSTL1, TGFBR3, TINAGL1, FBN1, ISCA2, LTBP2, TPM2, GASK1B, VCAN, LRP1, CNN1

Column: 2045-3701-2-43-S3.xlsx-Sheet1-Genes_x_Disease
Caption: genes expressed only in control SFs or only in RASFs are presented in Table **3**  Additional file 3PubMatrix Literature Search  Click here for file
Genes (48): HEYL, MPPE1, PPP1R14A, SLC2A5, GOLGA2, SERPINB2, HMGA1, SCARA5, EPB41L2, NEFM, LRRC59, HNRNPC, HLA-E, PLXDC2, HLA-A, LTBP1, HHIP, CCDC3, THBS4, GPR107, IL26, PCDHGC5, HLA-B, TUBB, ITIH3, CFI, AQP1, HEATR5A, RFLNA, CLIC1, RSAD2, RPS18, MAN1C1, MAFB, PSAP, CD59, GPAT2, RPS24, F10, ACTG2, MRPL14, CUTA, SLC12A8, GIPC1, ADRA2A, HLA-C, SLC14A1, APOBEC3B

Column: 2045-3701-2-43-S4.xlsx-Sheet1-gene
Caption: or down-regulated two-fold or greater between control SFs and RASFs are presented in Table **4**  Additional file 4Top fifty up- and down- regulated genes expressed in rheumatoid arthritis synovial RNA  Click here for file
Genes (88): TMEFF2, ATP2A3, RASD2, SCUBE3, TFPI2, CDKN1C, NEFM, IL26, SLC2A5, HES4, BRIP1, ADRA2A, PARM1, PEAR1, PRKN, NUF2, CDCA5, TK1, TMEM26, NEIL1, CKAP2L, RRM2, ERCC6L, F10, HHIP, COLEC12, KRT7, MAN1C1, GPAT2, NCAPH, SPMIP4, DEPDC1, WASHC2A, CADM1, DLX4, FOXO1, CDCA7, CFI, RAD51, EIF4EBP3, EDNRA, ZNF565, EREG, TMTC2, EGR3, PLXDC2, CCDC3, THBS4, RASL12, GREM1, COL5A3, SCX, ARL9, SDK1, REM1, NEURL1B, ARHGEF3, MAFB, CDC45, PTGER1, SLC12A8, NES, FHIT, CCRL2, APOBEC3B, KCNIP3, SERPINB2, FLI1, IRX2, GPNMB, RAD51AP1, CYP27A1, AQP1, MYBL2, PSG1, CDC25C, SLC14A1, PAQR4, KIT, ERV3-1, PLXNC1, EEPD1, IGFBP3, RSPO3, APOE, DPF1, KRT81, GALNT18

Column: 2045-3701-2-43-S7.xlsx-Sheet1-gene
Caption: isoforms expressed only in control SFs or only in RASFs are presented in Table **7**  Additional file 7Top fifty up- and down- regulated novel isoforms expressed only in normal synovial RNA or rheumatoid arthritis synovial RNA  Click here for file
Genes (56): HSD17B6, PLXNA4, ARHGDIB, UBE4B, LDB3, MPPE1, ANO1, PCDHGC5, IGF2, HEATR5A, DOCK5, DYNC2I1, GOLGA2, WDR25, MYL4, HTRA1, POLM, ZKSCAN1, ATP9A, TRPC6, PEAR1, HHIP, GIPC1, GPR107, GPAT2, ZMIZ1, IL36B, SSBP4, INPP5B, CYTIP, ZSWIM8, MIDEAS, RFLNA, PSG6, CACNA2D1, HOXD11, ASB2, COL6A6, NAV1, DOCK10, PTPN21, RASGRP2, NF1, ADGRL3, PLXDC2, ITIH3, SERTAD4, CENPP, ALPK3, HEYL, CCDC190, COL4A5, MRPL14, RSAD2, EPB41L2, TGFBR3

Column: 2045-3701-2-43-S6.xlsx-Sheet1-Gene
Caption: or down-regulated two-fold or greater between control SFs and RASFs are presented in Table **6**  Additional file 6Top fifty up- and down- regulated known isoforms expressed in rheumatoid arthritis synovial RNA  Click here for file
Genes (89): KLHL13, SLC12A8, GREM1, PCDH1, BPHL, BAG6, APOBEC3B, MX2, IFI27, HLA-DRB1, SERINC2, HLA-DRA, A2M, TINAGL1, PSD3, FGF1, SLC2A5, AQP1, THBS4, CDKN1A, CDC45, CCDC3, LYNX1, SNX21, CD46, SMYD3, MAN1C1, COL4A1, ANKRD1, SYNCRIP, VDAC2, ADRA2A, KRT18, AMIGO2, MAFB, TAGLN, EXOC7, RBIS, HES4, C2, ALPL, IGFBP3, APLP2, IGFBP2, F10, PSG1, IFI44L, MX1, IL26, MTIF3, FHIT, ARHGDIB, PARP2, FLI1, NRN1, RPL9, KLHL30, PLXDC2, ABR, TRPT1, PI4KA, ADAM9, RUNX1, CASP8, RNF182, TRPV4, BLCAP, ACTA2, SLC7A8, CFI, RRAS2, GPAT2, FMNL3, CNN1, PRSS35, WFDC3, SFRP1, DHPS, HSD17B6, SUSD2, GCNT1, NREP, COL5A3, HHIP, MCAM, GASK1B, UBAP1, DLX4, CSRP1

Column: 2045-3701-2-43-S2.xlsx-Sheet1-gene
Caption: expressed only in either control SFs or in RASFs is presented in Additional file **2**  Additional file 2Top fifty up- and down- regulated genes expressed only in normal synovial RNA or only in rheumatoid arthritis synovial RNA  Click here for file
Genes (92): SMOC2, MMP1, HFE, PDPN, IDUA, CYBC1, PALM2AKAP2, DAG1, CD59, TRIM34, CSNK2B, NUMA1, TYMS, NUMB, HLA-C, PPP1R14A, TRIM5, CFB, EME1, LRRC59, C2, MRPS18B, TUBB, BMP1, RPP21, TCTN1, HSPA1A, WDR81, PPP1R11, ATF6B, RPL17, FAS, GLT8D1, PSMB8, DBI, MAPK9, SPRYD3, SNW1, SLC39A7, HSPA1B, CDK11B, EFHD1, IL13RA2, FLOT1, ABLIM1, CUTA, BAG6, PAFAH1B2, HNRNPC, RPS18, CHPT1, BRD2, CITED2, PRG4, PSMB9, MPST, RPS24, LSM2, SLPI, NELFE, HLA-E, ACTG2, HMGA1, LRRC41, RGS3, TEAD2, CGREF1, NR1I3, PLA2G2A, PSAP, ASPH, DMAC2, FAM20A, CARS1, PPP1R18, SPCS1, TNS2, CDK10, AARSD1, APTX, TAPBP, PRRC2A, NEU1, AGPAT1, HLA-B, CLIC1, LTBP1, HLA-A, C18orf32, MYLK, DDAH2, SCARA5
